Paper: PMC3032975
Gene lists read by software from the paper's tables and supplementary files (Rummagene). Names were converted to human gene symbols, whatever the organism studied; row order is not kept.

Column: gmb-32-1-69.nxml--Gene_name
Caption: The 21 primer pairs (**Table 1**)  Information for PCR amplification of the genes genotyped on the IMpRH panelACVR1ARHECED-6CMYA3COL4A4DPP4EPHA4FLJ11457GAD1HAT1HES6HSPE1KCNJ3KLF7NFE2L2NR4A2NRP2ORC2LSH3BP4SP3TRIP12
Genes (20): ACVR1, COL4A4, DPP4, EPHA4, GAD1, GULP1, HAT1, HES6, HSPE1, KCNJ3, KLF7, NFE2L2, NR4A2, NRP2, ORC2, RND3, SH3BP4, SP3, TRIP12, XIRP2
